Gene lists read by software from the paper's tables and supplementary files (Rummagene). Names were converted to human gene symbols, whatever the organism studied; row order is not kept.

Genes (1661): PLEKHJ1, GRB2, SLC22A17, CHMP2A, PSENEN, MZT2A, RAB18, RSRC2, EMCN, STC2, TCP1, RTN4, SELENON, PTP4A3, COL4A6, RBM4, SEPTIN2, EEF1A2, TECR, ELOVL5, GIPC1, KLF2, GBA2, RAB7A, IRX4, RBBP4, PGRMC2, SSBP2, FBN2, NAP1L1, YWHAQ, TMEM185A, TRAPPC2L, COL2A1, TIMP2, NT5C, RAB2A, NCOA4, MTPN, PEX19, MRPL40, OAZ2, PON2, JUND, PSMD4, MGST3, C1orf122, SLC20A2, NOTCH2, GANAB, IGFBP4, GSTP1, TMEM141, KRT10, FGF12, SPTBN1, PFDN1, RBM20, TPM3, ATP6V0B, ZEB2, FRY, CUX1, MCM7, RNF11, RPS27A, MEA1, LTBP3, MYBPC3, SEC22B, ALDH3A2, IL33, MRPS34, VPS51, CCDC85B, ENO1, EMC4, DBI, GOPC, ARMCX6, ADD1, GATA6, COLEC11, CAMLG, COQ4, SMAD9, ANTXR1, HIGD1A, RBMS1, KIF1B, HNRNPA0, POLR2E, MYH11, EIF4H, CKS1B, CCS, UBE2T, NME3, PCLAF, CPSF6, NFYB, IER2, SOX4, LIX1L, H1-10, SLC3A2, UGP2, NFIC, PTK7, ZFP36L2, PSIP1, SUB1, SERP1, ICA1, PHLDB1, PARK7, EIF4G1, MMP23B, BCAR1, SF3B3, UBE2E1, NKX2-5, PSMC4, ILK, VLDLR, JPH2, ENSA, SOX11, PLIN2, APCDD1, SAFB, MBD3, EGFL7, C22orf39, IFT25, STMN1, SFRP1, ARPC4, A4GALT, PCBD1, JUN, AKR1B1, DNAJC8, CAPN3, ALDH1A2, STAU1, COL6A3, LRRC17, PLEKHA6, MRPL21, RPL3, OSBPL9, ATP2A2, ADGRA2, S100A6, SPINT2, LRIG1, CCN4, CYSTM1, TMEM98, IGFBP2, CENPF, B4GALNT3, AUP1, ISYNA1, NT5DC2, POPDC1, SYMPK, PYGB, ACADVL, DPYSL2, IDH1, PDK2, ARF5, RBIS, GALNT1, CHRM2, MYH7B, CLTB, ARHGEF7, SRI, NR2F2, CTNND1, KANK2, PKIG, RABAC1, PDHA1, UBA1, SHOX2, ENTREP1, RPA1, FBXO32, CHD2, HYAL2, C11orf58, SLC2A1, ABCC5, HNRNPH3, SMO, CCNB1, PMP22, ZNF385B, GOLGA7, ATN1, GP1BB, DENND5A, TIA1, GABARAP, VPS35, CCND2, CYB5A, ACTN4, MARVELD1, DPY19L2, UBXN1, FBLN1, FASTK, MOAP1, ZNF32, TPRKB, PDIA4, NUDC, TCEA2, LAMP1, UBE2I, AGT, SON, BABAM1, SELENOM, BRD4, FUNDC2, NEK7, EPHA4, IGSF3, USP11, LAMTOR2, OLFML3, SNRPN, MID1, MYZAP, LGALS3BP, CSNK1D, ERI3, ZMIZ1, SLC44A2, FHL1, TUSC3, UBE2H, TAGLN, COL12A1, CNN3, ACTR3, CELF2, CGNL1, CLIC4, TAPBP, ARL2, SELENOF, MARCKSL1, TRIM28, MAT2A, TBX3, SCN5A, TSC22D3, DDR1, SEPTIN9, METRNL, DYRK1A, SNRNP25, ADAM11, PTCD3, NXN, HNRNPM, BPNT2, MYH10, ZNF704, NAA50, EIF3G, FBXL7, AHSA1, CD9, COLQ, STOML2, ELAVL1, FHL2, SLC41A1, MYL3, NDUFS4, VAMP3, S100A4, TRA2A, NDUFA11, SEPTIN7, TM9SF2, PI4KA, SUPT4H1, HDAC2, FLNA, WDR82, ATP6V1G1, LAMA2, TIMM17B, BZW1, HMG20B, RPAIN, DARS1, HNRNPU, FTL, PDLIM3, PKDCC, TXNL1, ANKH, UBE3A, TPR, ATP6V0E1, HK2, POFUT4, RBM5, HDGFL3, PPP1R16A, FAAP20, TXNDC5, VAPA, COL14A1, HBP1, LIMCH1, RHOT2, NPTN, TCAP, SHC1, NUDT4, FAM120A, SMARCA1, SRF, BMP7, ADAMTS7, IDS, RPRD1B, PENK, PLXND1, PTMS, ACP1, PAFAH1B3, CXCL12, IK, FIS1, COPRS, TLN1, TADA3, TMEM106C, PRKDC, FADS2, PGK1, DNAJC6, ERP29, ITGB1BP2, TSPO, CDC34, VEGFA, GPAA1, STRN, CCDC124, MTA1, REX1BD, WTAP, UBXN4, PRRX1, CYB5R1, TPGS2, EGLN1, LMO4, PHLDA1, RIN2, S100A16, COPS8, FBN1, ITM2B, NAB1, BEX1, ZNF207, DRAP1, FZD7, GNS, STMP1, TXNIP, MLLT6, PAIP1, TMEM167A, RBP1, CASZ1, SDC2, POLR2G, MRFAP1L1, EMP3, CTBP1, PCNP, TBX18, ARL6IP1, NPPB, CZIB, KLHDC8B, HM13, GRAMD1B, PECAM1, TRIM8, SCT, BEX3, CAND1, STARD4, HDDC2, DUSP1, CKAP4, RAB11A, MAGED1, HAMP, APLP2, GJC1, PRKCSH, GJA4, PPIB, AAMDC, TRAK1, EIF4A1, CUEDC2, GABARAPL2, NTS, COL6A1, GAB1, NDFIP1, FKBP10, SYF2, CFL1, WLS, NPDC1, CDH2, MITF, RAB34, SMARCE1, CDH5, SRSF6, TCEAL9, LDAF1, SLC25A36, TRIO, F2R, TMEM248, NT5C2, WSB1, CBFB, CDK2AP1, ABAT, MCM3, XIRP1, ADAM19, KLHDC2, LMO7, AKAP8L, GSTM3, PPP6R3, FXYD6, CAVIN1, NR4A1, ZMYND11, CYTH3, OSTC, SSBP4, SDR39U1, VCL, DMKN, FUBP1, DHX15, IRX3, DCTN1, FAM32A, CHPF, PSMB1, NOMO1, SESN3, WAC, FABP5, SMAD6, DLC1, FYN, HSPA5, EIF4G2, SH3RF2, UBAP2L, VSNL1, LRPAP1, SMAD2, STUB1, RABGAP1L, CD34, ID4, GJA5, FDFT1, P2RX1, H2AX, PARP1, THBS4, EPS15, NME4, STK11, SERINC1, NID2, FMOD, DIPK1B, SRSF2, RPL7, RGS5, FHOD3, WDR13, WEE1, EMC7, VCAN, ZSWIM7, MED28, MAGEH1, MACF1, ARPP19, CLDND1, YPEL5, GSN, SNRPC, ARF4, VGLL4, PFKFB3, CPNE1, HP1BP3, TUBA1A, HACL2, GATM, ILF3, COPA, ISCU, PXN, GNG11, PINK1, TBL1XR1, COX6A1, NISCH, COL21A1, DPP7, ERBB2, CCT2, DBN1, NR2F1, AHCY, MGMT, JAG1, PNN, NDRG4, MOB1A, FUS, AQP1, GAMT, MMP2, HSPB6, SYPL1, AKAP12, SSRP1, SNX5, RASL12, APEX1, MEF2C, DES, DESI2, ENAH, LSM7, CPNE5, KIAA1191, MORF4L1, ID1, AK1, ACYP1, CETN2, UBXN6, DLK1, LGALS1, NUCKS1, CSRP2, H2BC21, LRRC47, SEPHS1, CACNB2, CPT1B, FBLIM1, LSM14A, MRAS, ABLIM1, TPM4, MAGEF1, TRPM4, SH3GLB1, SF1, HNRNPK, COLEC12, GRSF1, IST1, TCF21, WASF2, EVA1B, GDF10, TCF4, EMD, NFIA, RSPO3, RRAGA, RABGGTB, MGAT5, TMEM259, BMP10, NELFE, SMG5, FREM2, FAM110B, IGFBP7, CTNNA1, COL1A1, ANKRD10, PABPC1, NSD2, CRTAP, SCOC, METRN, FNDC3B, ITM2A, TMEM50A, ARHGEF12, S100A11, KIF26B, PHC2, ITGA7, MED4, SIVA1, PDE3A, NDRG2, THBS2, PRPF8, VMP1, EXOC7, PDGFRB, EIF1AX, GOLPH3, PNMA1, TCEAL7, COL6A2, RAMP1, NAA38, CITED2, RPL7L1, SH3BP5, CCNL2, ISLR, METTL9, RANBP3, ANAPC5, GLRX3, EMILIN1, YME1L1, CBX5, PPP1R12C, NOAZFP, SRSF9, MRPL28, HSPG2, NTPCR, BAG3, BNIP3L, MGP, BAD, COL18A1, TIMP1, PJA2, AP2A2, RNASEH2C, MFAP2, GOLGA8A, NPPC, CADPS2, GJA3, PDCD6, ITGAV, RNF7, CHKB, SLCO2A1, CSNK2B, ZMAT2, CREBBP, AOPEP, AKT1, CLEC3B, SNRNP200, LGALS3, PLAC9, PEBP1, FREM1, ATP1A1, SMAD4, TRMT112, PPP1R14C, A2M, HNRNPDL, GNB2, TMED10, WNK2, CARHSP1, DNMT3A, RAP1B, SPON1, FEZ1, JUP, WDR6, PHGDH, LTBP1, NDN, TSPAN3, CDK2AP2, EIF2S3, FKBP8, PGM1, S100A10, DDAH2, SMARCA4, SRRM2, PTN, RCSD1, AKT2, PDIA3, NCAM1, MZT2B, ATP6V1F, IL11RA, CACNA1C, TTYH3, VIM, SYNPO2, PTMA, PRKACA, ANXA6, MEF2A, FSTL1, B2M, RBM24, BEX4, RAB11FIP3, LAMB2, TSTD1, KLC1, PTP4A2, COL4A5, WDR83OS, BLCAP, WASHC1, DNAJC19, COX6A2, MRPL43, GTF2H5, GOLIM4, DCHS1, HNRNPC, OBSCN, MARCKS, ACTA2, TAF7, BMP5, CSRP1, CALM3, DSTN, CLTA, COL9A1, SSR2, INPPL1, PLEKHO1, BRD2, ANKRD1, PRPF31, MYLK, GPX7, PTOV1, RCN2, ADGRB2, SFRP5, MANF, HCN4, EIF6, NEDD8, LSM8, GTF2I, FDPS, MYOM1, LUM, CTSB, OBSL1, EIF3L, HNRNPA2B1, COL3A1, GPRC5B, EIF4A3, MTSS1, IGF2BP2, NRBP1, LTA4H, NOTCH3, EPHB3, WBP1L, ARL8B, CLK1, ZNF146, IMMP1L, PTEN, NUMA1, IFITM2, ADAM23, AHNAK, CREM, TMED4, NPNT, RBM38, SRSF4, ODC1, GNA11, MICAL2, RPS4X, SHISA5, COL1A2, TENM3, SS18, BLVRB, ATP6V0C, STAG2, CASQ2, CORO1C, SNX18, TNFRSF12A, PXDN, GET1, TARDBP, HTATSF1, RSL1D1, LEPR, TMX2, ECSCR, BCAM, ABL1, MRPL55, CMYA5, ATOX1, LUC7L3, NARF, TBC1D1, FAM229B, DYNLL2, AGPAT1, CTSA, CNN2, DKK3, NBDY, KDELR1, MDK, IRF2BPL, SRPX, NRP1, PDLIM7, ENG, RNF167, PLVAP, SRSF5, IGFBP6, ANP32A, FAM89B, TERF2IP, ATXN10, LGALS8, PLCB1, SFPQ, PMPCB, EMILIN2, CCDC141, FILIP1, RNF207, ANGPT1, CD99, SUMO2, PIP4K2B, LEPROTL1, AKR1A1, FKBP1A, MRPS6, PRSS23, MEST, WBP11, PLEC, MPDZ, SORBS3, CTSL, ZMYM2, BMPR2, H2AJ, CDK4, RAB5B, TRIQK, KIFAP3, ACTR1B, SRSF7, TJP2, ELOB, HSPA1A, SYNPO, MARK4, GNG10, GDE1, FLRT2, DDX1, BASP1, TEAD3, CABIN1, SLC6A8, FCGRT, FBXO7, CPE, EDIL3, ARL5A, ATP6AP1, TOR1AIP2, GLUL, MSRB3, TUG1, SPOCK1, ATP13A3, FAM162A, RASD1, CAVIN3, MCRIP1, YIPF3, MLLT1, ACTG1, TCF25, PRRC2B, CTSD, NRTN, PGRMC1, SLC38A1, FADS1, ROGDI, GNG12, CTDSP2, UCHL1, DVL3, REEP3, TMEM263, TMSB15A, LNPEP, IMPDH2, LRRC39, GPC1, HNRNPUL2, RYK, PLN, COX7A1, CNIH1, ADNP, HES4, SMARCB1, POLD2, RTL8C, MASP1, ATP1B2, SHB, CCDC167, LTBP4, DDAH1, PABPN1, PLS3, AZIN1, MTX2, MAPRE2, ACTR2, THY1, SORBS2, KIDINS220, GRHPR, CDC37, TRIR, TMEM47, HK1, SLC27A6, EGLN3, CRIP2, PMEPA1, ZCCHC24, BCAP31, REPIN1, PTH1R, LARS1, CHSY1, SH3BGR, RHOQ, SPTAN1, STK25, DMPK, SIRT2, DGUOK, LGMN, FRZB, OGN, YAP1, EMC6, CST3, PFKM, PLK2, MLEC, PHB2, EMC10, MORF4L2, UCKL1, DDX17, PLOD1, ARID1A, TOP2A, DAPK3, C5orf15, PPP1R1A, GATA4, CIAO1, ECHS1, IFNGR2, SCAF11, NPR3, NSG1, PNRC2, SF3B2, TSPAN4, POSTN, ATPAF1, SHD, TCEAL8, TCEAL4, NCK2, UQCC3, SSPN, DEGS1, NEK9, PRSS35, HRC, TMEM109, HES1, PIK3R1, GID8, CALM2, EFNB2, SF3B1, CELF1, CHMP5, CBX6, SUMO1, TRAP1, ADGRL2, FXYD1, RNPS1, TAF11, GPBP1, DACT3, PITX2, PRCP, GLG1, STOM, CSKMT, DPYSL4, POLR2M, DCAF7, MAPK1, PRELID1, TEK, PDLIM5, TCEAL3, SMIM7, CTSC, C1orf198, TAX1BP3, RBM39, IP6K2, TRAPPC1, MRPS18C, NFIB, BRINP3, MEIS2, TP53BP1, LEPROT, DCN, RBBP7, RBM25, ROBO1, CKB, MRC2, HSD17B4, PDAP1, THRA, SPIN1, CACNA1G, FOXC1, STRN4, RBM3, FBXW2, CNRIP1, ARL3, TMPO, HNRNPH1, CCND1, HTRA1, PCMT1, TSPAN9, ACTB, APLNR, PPP1R13B, YPEL3, TCEA1, CLSTN1, DYNC1I2, TNK2, PRKAR2B, MB, SIPA1L2, SELENOK, EPHA7, SLC25A37, MFAP4, RNASE1, ARMCX2, LRRC49, C12orf57, ST6GAL1, CORO6, HINT2, RHOB, IL6ST, CBX3, ARL1, SERPINB6, SAT1, EID1, GAS6, SERPINH1, SSNA1, RRBP1, HIF3A, PIGT, DDB1, PCNA, WDR33, ABR, MFGE8, CIRBP, CBX1, PTTG1, SUN1, SYNCRIP, PRDX4, UBE2A, SPATS2L, ZFP36L1, DGCR6L, CIB2, ISOC1, RBM10, SNRNP70, FAT1, MMADHC, HLA-A, CNPY2, TSG101, FN1, C7, COL16A1, SNRPB2, RBM17, POMGNT1, EFNB1, KCNH2, PUF60, GADD45GIP1, CYBA, UBE2E3, NDUFAF3, IRX1, FGFR1, TMEM65, HNRNPR, B4GALT2, PDGFRA, ANXA5, RANBP1, PTGES3, DDX39B, DIPK2A, CSE1L, WBP2, TALDO1, WWTR1, ASPH, HAND2, SPARCL1, LRRFIP1, SPHKAP, PDCD6IP, PPP2CA, MYDGF, PITPNA, MFF, PKIA, COL5A1, RBFOX2, SSBP3, RNF5, APP, YBX3, EPB41L3, PROCR, SERPINE2, DPYSL3, RCN1, GSTO1, PSMD3, AP2M1, SDHD, ATP1A2, PRXL2A, RABL6, MAGOH, SYNGR2, MAST4, NGRN, TRA2B, ALDOC, PRAF2, TMX4, ADAMTS8, HNRNPA1, DDX3X, MYH6, DYNLT1, CAPN1, VKORC1, SLIT3, ASAH1, TLE5, UFM1, XPO4, PKD1, HCFC1R1, SMYD2, ATP2B4, SEC61A1, TPM2, RAB6A, MSL1, RGS3, LRP1, SEPTIN11, TMEM9, RPS19BP1, CXXC5, ANKRD9, APMAP, COPS6, MYH9, POLDIP3, MT2A, PNISR, CERK, LAMA5, RER1, PTBP1, TFDP1, MTUS1, MTCH1, ABHD17A, MATN2, G3BP1, TIMM17A, ATXN7L3B, PAXX, CNIH4, PEA15, CERS6, SVIL, SUGP2, STIP1, BOD1, TSC22D1, PPP5C, SRSF10, SAMD4A, RTL8A, TPD52L2, HNRNPH2, NID1, TM4SF1, TIMP3, KIF1C, PLPP3, RAB21, BGN, CTHRC1, LAPTM4A, SNX17, ARHGAP5, RHOBTB3, C18orf32, HECTD1, PCBP1, TUBB2A, PPP1R12B, PPM1K, FBL, SDF4, QSOX1, CACNA2D2, ARF3, COL15A1, ATP1B1, RNF187, CENPW, PPP2CB, PRICKLE1, ITGA5, PITPNB, LUC7L2, RAD21, ARPC1A, TXN2, STT3B, RAMP2, HSPB8, RSRP1, SPCS1, SCARB2, SARAF, NUSAP1, PYURF, HLA-E, MYOM2, SLC38A2, USP22, WBP1, NREP, SNCA, TNRC18, CRIP1, DLGAP4, TXNDC17, PDIA6, APH1A, QRICH1, UPF3A, SRSF11, ITM2C, MSI2, SH3GL1, NONO, SAMD1, MSN, PSAP, PKP2, CCDC80, RCAN1, RPL27A, VPS28, CDK1, SGTA, MLLT11, TMEM59, FAM234A, ZFR, PGLS, MAP1B, POLR2A, NICOL1, MRPS5, LZTS2, MTHFR, FAM171A1, STING1, PBX1, SRM, ARHGDIA, LAMTOR1, CDKN1C, COL9A3, PTGR3, SEC61B, BAMBI, HMGN1, SRRM1, ESAM, TAGLN2, MTFR1L, CTDSP1, SNRPA, PAFAH1B1, NUDT16L1, CSNK1E, GLO1, GNB1, LBH, COPS2, CDIPT, RNF150, LSMEM2, SEC31A, TCF3, HMGN3, FIBP, SMAD7, SLC8A1, APBB1, KDM5B, ID3, NME1, CCNB1IP1, EIF4A2, DNMT1, NUCLEOLIN, DDOST, ELN, TNS1, CCDC28B, TUBB, IPO7, SPEG, FZD1, PTPA, FOXP1, H1-0, HERC1, SSR1, TBCB, MLF2, SKP1, WDR1, CGGBP1, SNRPD3, TEAD2, UBE2C, RBPJ, GDI1, ZFTRAF1, DHX30, CTSF, HSP90B1, ECE1, PLD3, FERMT2, PAGR1, FRAS1, CAMK2D, APOE, TGM2, TNNI1, DNPH1, LRRC10, LSM2, SPG21, RAB1A, POGZ, ARGLU1, ADAMTS1, ATP6AP2, ALDH2, UBAC1, OLFML2A, PUM1, DSG2, PLXNB2, CAPNS1, CSTB, NCOR2, MAP1LC3A, DOK4, ID2, MYH7, LHFPL6, PEMT, GPC3, CD47, ANP32E, RPL26L1, SIRPA, TM9SF3, MRPS26, GNAO1, ARMCX3, CHTOP, UPK3BL1, MAF, IVNS1ABP, DYNC1H1, RSU1, EFEMP2, LRATD2, RASSF4, SAMD11, NRDC, UNC5B, PCOLCE, BCHE, PSME2, HSD17B10, ZNF428, TMEM88, MGAT4B, SCCPDH, KHDRBS1, RASSF5, MYL2, PLPP1, TMED7, SLC38A10, GPC6, ZFYVE21, XPO1, COL5A2, CALR, DDIT4, LARP1, RNF115, PNRC1, MPST, OTUB1, IFITM3, WIZ, CAPZB, SPCS3, SH3BGRL3, PCGF2, USF2, FBLN2, TFPI, PLEKHM2, ATRX, SF3B6, GYPC, GRN, CPSF7, DYNC1LI2, HIPK2, CARM1, MAP3K20, OGT, ANXA2, KCTD12, CLNS1A, ASPN, DCBLD2, CAPRIN1, CDH11, DCTN3, ALKBH5, PPP4C, PREP, PNKD, NENF, GSE1, SAT2, SSR4, GJA1, TCEA3, ELP5, TGFBI, PGD, TNNI3K, SDCBP, LAMTOR4, DDX6, SLC25A39, CLU, RALY, NECTIN2, SGCB, MRPL13, UBE2L3, ACTN1, PCBP4, LAMB1, ALPK3, NR2F6, AEBP1, IRX2, ACKR3, BMP2, SH3PXD2A, RRAGD, FZD2, TMED9, PRDX1, HEBP2, OS9, CADM1, NCS1, INPP5A, SH3BGRL, SRSF1, DHX9, SPARC, UROD, GOLM2, PSMD2, STT3A, HDAC5, SREBF2, MAGED2, ADPRHL1, SERPINI1, TESC, SMARCD3, RRAD, IGFBP3, NMRK2, BIRC5, NUDT21, H3-3B, ZNF580, AP3S1, CFDP1, KIF22, TOM1L2, BTF3L4, SND1, HSPB3, COA3, SUCLA2, AP3D1, CTTN, TPI1, PRRC2A, IGFBP5, SLC16A3, SNF8, PSMB5, NCOR1, MYO15B, TOP2B, VCAM1, CNN1, SLC2A3, IRF2BP2, MSX2, MRPL14, MGAT1, SEPTIN10, ADCY6, CD81, ITGA9, CALCRL, DAZAP1, FGFR2, FSCN1, ZFAND6, RAB13, UBE2N, QPRT
Column: 41467_2026_74476_MOESM6_ESM.xlsx-Table_4_atrial_sub_marker-gene

Paper: PMC13444243
